Paper: PMC5904227
Source: Rummagene, which extracts columns of genes from supplementary tables. Genes are given as human symbols even where the study used another organism, and not in the table's order.

Column: 401_2018_1825_MOESM3_ESM.xlsx-a_eQTL-Blood_eQTL_browser
Caption: Supplementary material 3 (XLSX 16 kb)
Genes (11): EEF1A2, EGFR, FBXO24, LIME1, LRIG1, RTEL1, SLC25A26, SOX8, TMEM184B, ZBTB46, ZGPAT

Column: 401_2018_1825_MOESM3_ESM.xlsx-b_Hi-C-NPC_passing_bonferroni
Caption: Supplementary material 3 (XLSX 16 kb)
Genes (17): AKT3, EGFR, GSTO1, GSTO2, HABP2, LRIG1, NFASC, NNMT, NPAS3, SCAPER, SDCCAG8, SH3PXD2A, TCF7L2, UBE2U, VTI1A, ZBTB16, ZBTB18
